Paper: PMC11096124 (part 2 of 2)
Gene lists read by software from the paper's tables and supplementary files (Rummagene). Names were converted to human gene symbols, whatever the organism studied; row order is not kept.

Column: 41586_2024_7316_MOESM4_ESM.xlsx-s25-gene
Genes (282): HCAR2 FSTL3 ADORA1 MCHR1 CACNA1G LYN CXCR3 GCGR FGFR4 TBXAS1 GPER1 SLC10A1 ERN1 FGF1 PPP2CA PTPRC HRH3 PGP PTPRF BRD4 TLR2 GPR146 CRBN RXRB NNMT RXRG PDX1 SCD CTLA4 GDF11 ABCC8 CHRNA7 SELENOS GCKR ADORA2B IL4R MC4R HNF4A CPT1A ADH5 TRPV4 FFAR1 FOXO1 MIF FYN GLP1R BMP7 GHSR SSTR2 CTF1 PPARGC1B GCK DGAT1 MAPK3 MIOX PDE10A REG3A IL13 APCS SLC13A5 SLC18A2 CERS6 BCAT2 PIP4K2B GFRAL SREBF1 ACACB PHB1 CD28 EIF2AK3 TMPRSS15 GCNT1 IRS2 KLB PARL CCR2 NR1H3 CD3E LIPE NR3C1 GPR39 PPARA APH1A AVPR2 KHK DPP8 HMMR TRPV1 IL1A TBK1 RBP4 MSTN TRIB3 PBK SERPINA1 NPY2R IL18 CHRM2 SIRT1 FGF21 ACE GLP2R LEPR GPR119 DRD2 MOGS ADIPOR2 P2RX7 NCOR2 MKNK1 SHC1 GYS2 ANGPTL3 APOC3 IL9R GDF15 ROCK2 PDE4C TACR1 CHRM1 PRKAG3 CACNB3 ADAM17 EPOR SORT1 PYY NR1H2 GAD2 GSK3B TNF PDE8B NMUR1 FABP4 PNP PDK1 MTOR APLN GHR UGCG UCN2 CDK5 PPARG ACVR2B IL1B IKBKB NTSR1 PDE4D PRKCB PCSK9 OLR1 ATP2A2 PTGER3 PARP1 SLC10A2 LGALS3 MTTP ABCA1 PTGS2 GIPR LGALS9 CCKBR FASN KCNJ11 CCKAR CXCR4 MAP3K5 PRKAA1 PYGL PPARD GHRHR MC1R KLKB1 DGAT2 VEGFB METAP2 EIF5A RAPGEF4 NUAK1 TULP1 VCAM1 MAPK8 LANCL2 CCR5 SLC30A8 TP53 ALOX15 TMSB4X MAS1 CBL ADIPOQ SERPINE1 BGLAP PRKCA THRB TTR SLC2A4 FTO HPSE RAMP1 PLAT PAX4 MAP2K7 SIRT6 NR1H4 CTSD FBP1 VIPR2 MAP4K4 SIRT2 IFNA1 GPR142 NLRP3 MANF IGFBP2 CALCA SLC9A1 FFAR4 PRKCE ESRRA RYR1 LEP SLC6A3 NPY4R NPY1R IL1R2 CNR1 CERT1 MRGPRD SLC22A12 MBOAT4 PARK7 BMP4 GAA CXCL12 IGF2R IL1R1 ACLY MAPK14 NAIP GPBAR1 ACACA INSR GALR1 PNLIP HTR2C CPT2 SIGMAR1 SELE IL2RA BACE2 GAST HSD11B1 NPY EGFR CTSC ADRB3 PTEN GABRA1 HTR1A MAPK9 MLYCD SGIP1 RXRA VEGFA CALCR APOA4 NRIP1 GRM4 KMO SOCS3 SLC6A2 FFAR2 SLC7A5 PTPN1 SLC5A2 IAPP PCK1 DPP4 ALOX12 GLUD1 MTNR1B VDAC1

Column: 41586_2024_7316_MOESM4_ESM.xlsx-s31-gene; 41586_2024_7316_MOESM6_ESM.xlsx-s31-gene
Genes (516): EGLN3 CDK6 IRAK1 CHRNA4 CD2 GLP1R HGF IDH2 CLCN2 SERPINA1 KRAS PDE4A TBXA2R PMEL GABRA3 GABRA4 GUSB GCGR HDAC6 IL36R IFNAR2 F11 PLAU ABL1 TRPA1 BSG ATP4A IL31 HCN1 CD6 IL11RA ABCB1 SLC5A2 ERBB3 ESR1 GHR F7 CD274 MTTP TH C5 ITGA2B ANTXR1 CD4 HDAC1 TBXAS1 CYP11B2 ITGA4 RARB CCR5 KIT AR SELP TRHR TYK2 CTLA4 BCR SMPD1 PPARD GUCY1A1 GAST PARP2 GDF2 APOB MAN2B1 FGFR4 COMT SLC10A1 HDAC4 HTR1D HMGCR ADRA1B YES1 SLC7A11 CD3E F2R POLA1 HCRTR2 ERBB2 VDR SLAMF7 CSF2RA SLC6A4 ITGB2 BTK PTGER3 SRD5A1 CYP3A4 BCKDK SLC12A1 ROS1 IL2RA ITGAV SCN3A CCNB1 EEF1A1 CYP51A1 PDE4C PDGFRB JAK3 MT-ND4 LYN FDPS P2RX3 TOP1 SERPINC1 PTPN1 SCTR HPD VEGFA CCNG1 GART ACVRL1 OXTR EGFR TTR ADRA2C SCN2A PPARA TPP1 FGF23 SLC5A1 REN ABCC8 HTR2A PTGS1 CXCL8 S1PR1 C3 FGA IL2 ALOX5 TPH1 TSHR ACE IL15RA GALNS HTR1A CUBN XDH ADRB1 PDE4D TUBB NGFR RARG DPP4 NPC1L1 RXRG DMD ACP3 MC1R AGT TACR1 IL6 CYP11B1 CA2 FGFR2 MMP1 DRD3 ITGAL CACNA1B DDC IFNB1 FCGRT VWF GCK SIGMAR1 PROC RAF1 ADORA1 TYR ALDH1A1 CD19 AVPR2 RYR1 KCNQ3 TLR4 OPRK1 NPR1 FCGR2A MC4R TEK SCN1A FCGR1A ADRA1A PNLIP EGLN2 KCNJ11 IFNA1 FGFR3 IL17RA IL17A TLR5 TNFSF13 SLC8A1 DHODH PRKCA ACVR1 S1PR4 APOC3 ADRB3 CHRNB2 IFNGR1 OPRM1 FCGR3A ADORA2A PIK3CD PPIA PTGIR IL5RA CALCB FKBP1A HSP90AA1 HAO1 IMPDH1 CD86 CD276 SLC18A2 RRM2 SRD5A2 CYSLTR1 HTR6 PDGFB AHR JAK2 ANO1 CYP17A1 EZH1 HDAC10 HRH1 SOST FNTA GABBR1 SSTR2 CHRM1 ADRA2A SLC19A1 NTRK2 ABCC9 FOLR1 PAH MAP2K2 MAP2K1 ERBB4 KCNH2 FGF2 GRIN1 SLC22A12 MTOR BCHE FCGR3B KCNMA1 LIPA CNR1 RXRB NR1H4 SRC OPRD1 PIK3CB BRAF HTR7 F8 NFE2L2 HTR3A CSF3 IL6R CD22 IL1RN LCK MAOB ARHGEF2 GAA ATP1A1 RARA ODC1 SNCA ACR CHRNA7 BDKRB2 HMOX1 TSLP AVPR1B IL13 ROCK2 DHFR GNRHR GNRH1 APP FCER2 FGB LPL CXCR4 SCN9A SCN5A EDNRA HRH2 BCL2 LHCGR IFNAR1 HTR2C KLK3 C1S HAS2 MPL EGF IL5 RET PARP1 IL1A CCL4 FLT1 CD80 CALCA S1PR3 IDH1 KCNJ8 RXFP1 EPAS1 IL12B GHRHR HCN3 MAPK14 CRBN FYN CACNA1C CNDP1 IDS TLR3 GPR55 KCNQ2 IL1B F2 AMY2A PTPN6 SOD1 XPO1 GPRC5D DRD1 TNFSF13B INSR TP53 MASP2 ABAT IFNA2 VIPR1 ACHE CCL3 TYMS PDGFRA SMN2 SERPING1 CD33 EPHA2 FLT4 GLP2R EPOR CD44 IDUA ANGPTL3 KLKB1 ELANE PTPN11 LEPR IL1R1 ABCD1 TRPV1 EDNRB TNF INS ITGB1 DNASE1 NR3C1 HEXA HBB PNP EEF2 CFTR ANGPT2 BBOX1 CHRM2 ICAM1 FSHR HYAL1 NFKB1 GABRA5 SLC6A2 SLC12A2 TACSTD2 FGFR1 IL3RA HTR1F PARP3 ANPEP KDR CALCR DPYSL2 FLT3 MME GCG S1PR5 CYP19A1 DBH IGF1R F9 TOP2A PCSK9 CSF1R ALPL IFNG NTRK3 PRKCD PGR PDE4B GRIA1 AXL PIK3CG HRH3 C5AR1 TNFRSF1A ROCK1 CYP27B1 PTH1R CYBB EGLN1 PDCD1 CASR GUCY2C SMO SLC9A3 CD38 GABRA1 CHRM3 TNFRSF17 TNNC1 SLC6A3 EPCAM PKLR ITGB3 CD79B CHRM4 CACNA1G UGCG CACNA2D1 GIPR GLA RXRA PPT1 ADA CSNK1E ALAS1 MTNR1A PTAFR GUCY1B1 AGTR1 HCN2 CCR4 CALCRL IL4R TLR9 ALK CR1 TNFRSF8 RPE65 ADRA2B FOLH1 SLC10A2 PPARG PTGS2 AVPR1A CSF3R F3 JAK1 ADRA1D ITGB7 HCRTR1 SMN1 MS4A1 PLAT RRM1 HCN4 SI ADRB2 CPS1 POLB HTR1B HTR4 COL7A1 ARSB TACR3 F10 GHSR PTGER2 IL23A NGF CD28 GBA1 NTRK1 SYK FGG DRD4 IL17F PDE5A PRKCB DRD2 PIK3CA MTNR1B PTGFR HDAC2 CDK4 MAOA TGFB1 NECTIN4 GABRA2 PLG EZH2 CNR2

Column: 41586_2024_7316_MOESM4_ESM.xlsx-s35-gene; 41586_2024_7316_MOESM12_ESM.xlsx-s35-gene
Genes (256): HLA-DRB1 APOE SLC7A11 ENPP1 MMP12 SLC22A12 GNRH1 WT1 IL5RA CD200R1 FLT4 NFKB1 ALPL NPY LPA SCN2A SCN5A DYRK3 S1PR1 THPO IL18 CD33 FGFR2 KCNJ1 GRIN2B NOS3 FSHR BCL2 ICOSLG PDE4B MAPT ITGB8 CSF3 CCL20 CRP F7 MDM4 MC1R FCGRT NOTCH2 EPAS1 SLC40A1 PTPRS HCRTR2 CYP2A6 MAP3K8 MAPK1 CACNA2D1 FGFR3 PPARD CHRNA4 GFRAL ADRA2C ABCA1 APOB STAT3 ESR1 GABRA2 MSLN ADRA1A INS GIPR JAK1 IL2 KCNH2 FLT1 GATA3 ITGAV IL6 PNPLA3 SOAT1 JAK2 KLK2 GUCY1B1 MC4R FYN TRPM8 NR1H4 NR1H3 PTGER4 ANGPTL4 CDK6 HMGCR HSD17B13 CYP11B2 APOC3 EDNRB C9orf72 DGAT2 ACVRL1 IL13 CALCR EGLN1 PRKCB VDR INSR GRIA1 DNMT3B REN TNFRSF1A TACR3 ALCAM MTNR1B GLP2R APP PTPN1 SLC12A2 KLK3 SLC6A4 SLC10A2 ADORA1 HTR1A EGFR NR3C1 VWF GP6 TYRP1 MYC CDKN1A DPEP1 CTLA4 EDNRA IL7R TYK2 NPC1L1 GLP1R IFNG IL12RB2 IL1B IL4R RARG FBP1 PIK3CB MAPK14 IFNAR2 ALDH2 THRB LCAT PPARG TYR ADRB2 NOX4 PDE10A PDE4D EGLN2 PARP1 GRM5 APOL1 SYK CHRM3 PDE5A PLG HCN4 PPARA ADRB1 GCH1 KCNJ11 SLC5A1 CASR DRD2 FGFR4 IL12B ACE ABCC8 FGFR1 MMP9 MPL CD40 INPP5D AGT TGFB1 HTR6 TNFSF4 CXCR4 HCRTR1 MAP3K1 TSHR CYP19A1 AR HCAR3 NPR1 NOTCH4 ACVR2A IL6R APOA1 FDFT1 NLRP3 FLT3 CSF3R GRN TGFB2 IL23R IL1R1 NFE2L2 MME DPP4 S1PR4 FCGR2A CD80 CHEK2 TNFSF15 CCND1 CETP GCK NKX3-1 LPL MTTP CASP8 GRM3 PIK3C2B ITGA4 CD28 CCNE1 ERBB4 SLC9A3 EGLN3 SOST PDGFRA TNFRSF13B C3 KIT SCN1A F11 LEPR IL33 BCL11A LRRK2 CD6 IL2RA SMAD7 PCSK9 CBS PGR LOXL2 CYP7A1 AVPR1A OPRM1 F2 IGF1 KCNJ5 EPOR LHCGR SLC6A3 GUCY1A1 ANGPTL8 SNCA TSLP PDE3A KCND3 IL1RN CALCB PIK3CA FGF21 VEGFA F10 METAP2

Column: 41586_2024_7316_MOESM4_ESM.xlsx-s36-gene; 41586_2024_7316_MOESM12_ESM.xlsx-s36-gene
Genes (176): ABCC8 MTTP INS GP6 PIK3CA CYP19A1 ADRA1A PIK3CB FCGRT EGFR SLC6A3 PPARA AVPR1A NR1H4 ADRB1 PTPN1 CACNA2D1 METAP2 GCH1 NFKB1 SLC7A11 JAK2 ADRB2 GRIN2B KLK3 LCAT NLRP3 CHRNA4 ALDH2 ANGPTL4 SLC5A1 JAK1 SYK CSF3 TNFRSF1A PGR THPO ACVRL1 DNMT3B IL18 SNCA MC4R VEGFA IL33 ALPL CYP11B2 EPOR CALCR NR1H3 BCL2 FLT3 PDE5A MYC SLC12A2 IL2RA PPARD IL23R S1PR1 MPL GCK CXCR4 APOA1 DYRK3 KCNJ5 PTGER4 SLC9A3 IL6R ABCA1 GRM5 S1PR4 CYP2A6 DPEP1 GRN EGLN2 HCN4 ESR1 TACR3 GFRAL HCRTR2 KCND3 IL1RN PDE4B PCSK9 IL6 GUCY1A1 GABRA2 FGFR3 CASR IFNG SLC22A12 GLP1R CD28 OPRM1 F11 LRRK2 FGF21 PPARG FGFR4 ACE TGFB2 TSLP HCRTR1 NFE2L2 FGFR1 CETP CTLA4 HMGCR CSF3R VWF MME PDE3A MAPK1 PDE4D CRP MSLN GLP2R GRM3 IGF1 APOE NPC1L1 APOC3 KCNJ11 FGFR2 HTR1A DGAT2 TNFRSF13B ACVR2A LPA SLC40A1 IL5RA MC1R EGLN1 FDFT1 KCNJ1 IL1R1 NR3C1 SLC10A2 F10 GNRH1 CHRM3 GRIA1 NPR1 ADRA2C MAPT IL4R NPY INSR ANGPTL8 AGT CD40 RARG APOB DRD2 SCN1A FLT1 TNFSF4 NKX3-1 THRB EDNRA EGLN3 TSHR IL13 KIT SCN5A FYN LEPR SOST HCAR3 LPL MTNR1B STAT3 CD33 CASP8 CYP7A1 GIPR IL12B

Column: 41586_2024_7316_MOESM4_ESM.xlsx-s37-gene; 41586_2024_7316_MOESM12_ESM.xlsx-s37-gene
Genes (114): TNFSF15 LPL ITGAV FGFR4 VDR TNFSF4 ANGPTL4 TYK2 IL7R CDKN1A IL1B NPC1L1 ITGA4 PCSK9 CALCR SMAD7 NFKB1 PDE3A APP KCNH2 ESR1 IFNAR2 JAK2 VEGFA CETP GCK PARP1 CALCB MAP3K8 ADRB1 CD200R1 STAT3 NOTCH4 ERBB4 APOB IL12B FGFR2 GLP1R CD40 LPA SCN1A SCN5A F2 SOST KCND3 IFNG GRIA1 MMP9 CCNE1 TNFRSF1A CTLA4 PTGER4 PPARG GCH1 HTR6 F11 VWF IL4R HMGCR GATA3 TYR ABCA1 ITGB8 SCN2A CASP8 CDK6 SOAT1 AGT HCN4 GLP2R TYRP1 IL6R HCRTR2 TGFB1 CCL20 FGFR1 EPAS1 NOS3 CYP19A1 PDE4D KCNJ11 TRPM8 CD28 AR ADORA1 TSLP CXCR4 GRM3 KCNJ5 IL12RB2 C9orf72 PTPN1 MC4R FSHR APOE NPR1 IL13 MAP3K1 INSR WT1 DRD2 ACE LRRK2 GUCY1A1 EDNRB IL2RA MYC KLK3 GIPR IL6 C3 IL33 PRKCB NKX3-1

Column: 41586_2024_7316_MOESM4_ESM.xlsx-s38-gene; 41586_2024_7316_MOESM12_ESM.xlsx-s38-gene
Genes (204): TYK2 INSR SCN2A IL13 CSF3R APP IL4R CYP19A1 PRKCB NR1H3 MMP12 F11 HCN4 PARP1 IL2 EPAS1 ACVR2A PDE10A TACR3 CDK6 NKX3-1 IFNG CD200R1 PTGER4 PTPN1 EGLN1 STAT3 MTNR1B SLC22A12 MAP3K8 ADRB1 CHRNA4 CD33 SLC12A2 KCNJ5 SLC6A3 APOB TGFB2 OPRM1 ALPL KCNJ1 ALDH2 WT1 FYN HTR1A GLP2R HCRTR1 NLRP3 KCND3 MAPK14 SLC6A4 IFNAR2 CBS THPO PIK3CB JAK1 IL1B LPA IL5RA IL6 GATA3 NPC1L1 PCSK9 ADRA2C SLC10A2 HCRTR2 CRP GRN FGFR2 MDM4 EGLN3 GCH1 CD40 VWF SLC7A11 SLC5A1 CCL20 SNCA RARG CACNA2D1 FGF21 HLA-DRB1 SCN5A PDGFRA INS EGLN2 SLC9A3 AR GRIN2B GNRH1 LPL ABCA1 ADRA1A SLC40A1 CETP IGF1 KLK3 FGFR4 INPP5D LEPR ANGPTL4 KIT NOX4 EDNRA DNMT3B TNFSF15 HCAR3 TNFRSF13B C9orf72 IL7R PPARA PNPLA3 CD28 TYRP1 DRD2 MC4R METAP2 IL1R1 CXCR4 CALCR FLT3 MYC CASR ESR1 MAP3K1 AGT HMGCR TNFRSF1A MTTP IL23R CHRM3 APOE GCK F7 TNFSF4 SCN1A MSLN FGFR3 CCNE1 GRM3 CYP2A6 BCL2 ITGB8 PPARG IL6R FCGRT AVPR1A PPARD NFE2L2 IL18 FGFR1 EDNRB DYRK3 EGFR APOA1 SOST PGR PIK3CA PDE3A IL33 REN PDE4B ABCC8 IL12B PDE4D NFKB1 S1PR1 MC1R NPY NR1H4 CYP7A1 SMAD7 CTLA4 GLP1R GRM5 CASP8 ADORA1 HTR6 CDKN1A DPEP1 S1PR4 NR3C1 IL1RN GFRAL TYR KCNH2 JAK2 IL2RA FDFT1 FLT1 VEGFA TRPM8 GRIA1 TSLP SYK NPR1 CYP11B2 CSF3 PIK3C2B KCNJ11 LCAT EPOR CCND1 ADRB2

Column: 41586_2024_7316_MOESM4_ESM.xlsx-s39-gene; 41586_2024_7316_MOESM12_ESM.xlsx-s39-gene
Genes (265): FSHR MTNR1B IFNG PNPLA3 TNFRSF13B HCRTR2 CHRM3 NOTCH4 GRM5 PDE10A LOXL2 IL7R GCK HTR1A VWF IL1R1 PPARG TNFSF15 FBP1 PIK3CB ADRA1A IL1RN ANGPTL8 ALDH2 DPEP1 CETP CDK6 FGFR2 ALCAM APOE CCND1 ACVRL1 ADRB1 IL21R NPC1L1 APOL1 HCN4 HCAR3 MYC SMAD7 ITGAV REN AR SLC40A1 RARG TRPM8 SOST GRIA1 PPARD ADRB2 GLP2R SLC6A4 EDNRA STAT3 SLC7A11 TACR3 PIK3C2B GRN NR3C1 ITGB8 PDE4D EGLN3 SLC6A3 FYN IFNAR2 CYP7A1 METAP2 IL33 MSLN ADRA2C GABRA2 KLK3 ITGA4 FCGR2A FLT3 GHR PLG CYP11B2 C9orf72 VEGFA MAP3K1 CD200R1 PDGFRA PTGER4 AVPR1A NOX4 KCNJ1 FGFR1 GNRH1 IL1B CSF3R TYK2 CTLA4 MC4R GCH1 SLC5A1 INS APOA1 GFRAL KCND3 EPAS1 EPOR DYRK3 CHEK2 ICOSLG PDE4B GATA3 NPR1 TGFB2 PRKCB F10 MAPK14 THPO IL23R CD80 EGFR SLC12A2 KCNJ5 GLP1R CXCR4 APOC3 CD33 ERBB4 FLT1 PTPN1 LEPR SLC10A2 CDKN1A JAK2 PDE7A THRB MMP9 NKX3-1 DRD2 S1PR4 LRRK2 NOS3 GUCY1A1 AGT TNFSF4 CD28 ENPP1 TSHR LPA SCN1A SLC22A12 HTR7 IGF1 CACNA2D1 S1PR1 PARP1 FGFR4 KLK2 F7 MMP12 CALCB TYR DPP4 ABCC8 EGLN1 CCNE1 PDE5A FGF21 PCSK9 LCAT GRM3 GRM7 CD6 APOB MC1R ADORA1 HSD17B13 GIPR VDR MDM4 NOTCH2 F11 IL6R CCL20 LHCGR IL12B APP OPRM1 SERPINA1 NPY5R BCL11A DGAT2 CRP CBS MPL INSR SCN2A ACE MTTP HLA-DRB1 TYRP1 EGLN2 DNMT3B MAPT MAPK1 NLRP3 JAK1 TGFB1 MME ACVR2A TSLP IL2 BCL2 IL18 HTR6 CALCR GRIN2B PGR NPY IL2RA IL13 SYK INPP5D HCRTR1 MAP3K8 LPL CYP19A1 SCN5A SOAT1 ABCA1 NFE2L2 NR1H3 IL4R GABRA1 NFKB1 KCNH2 HMGCR FGFR3 CSF3 GUCY1B1 PIK3CA CYP2A6 KCNJ11 F2 ESR1 ANGPTL4 CASR EDNRB WT1 IL12RB2 CASP8 C3 CFH SNCA IL5RA PDE3A CD40 GP6 KIT FLT4 IL6 PTPRS PPARA SLC9A3 CHRNA4 FDFT1 TNFRSF1A ALPL FCGRT NR1H4

Column: 41586_2024_7316_MOESM4_ESM.xlsx-s47-gene
Genes (1146): BRD4 CPS1 APOB MPO RPS6KA1 GALNS HLA-A CDH6 C3 GDF5 PGR PPP1R15A CD38 TOP2A C5 LRRC32 ADORA2A AKT1 DPP4 BRD1 PLAU FOXP3 MAP2K2 MAP2 HMGCR CDK6 DNMT3A ORAI1 CD79B ZNRF3 PIM1 LPL GPBAR1 OXTR TNFSF13 TUBB3 OPRM1 CXCL2 CD44 CMKLR1 HTRA1 RLBP1 ICAM1 HAS2 CD28 IL2 IFNGR1 IGFBP3 EIF4EBP1 F11R CSNK1D S1PR4 GREM1 SYK NFKB1 ILK CHRNB2 TNFRSF9 KCNMA1 PDE3A CACNA2D1 IL33 EGLN3 FGA IGF1 PPIB PLK4 GSTP1 CDK19 WEE1 CFTR LTC4S PDCD1LG2 CLN5 FCGR3A CTSB CDKN1A MERTK MAP3K19 CSF1 ALOX15 SLC8A1 PTHLH KLK3 ATP2A2 TPBG PTGER3 PDGFD DIABLO STAB1 APOE TFF1 VKORC1 PDE7A PPARA EPHA4 ACKR3 ECE1 HCK EBP LIPE IL5 PNP BMP2 PTGES ENPP2 CR1 SARM1 MMP2 SERPING1 GYS1 KCNJ5 IL1B TOP1 GPR35 PGF STEAP1 SF3B1 ENO1 PIK3CB TRPV6 LCAT DKK1 CLDN1 SOD1 GABRA1 HCN1 GRM7 IKBKB ADAM10 TACR1 GDNF RPE65 VDR WNT5A CPT1A NPPC LRP5 ELANE TMPRSS15 EPCAM RELA FGFR4 HIF1A ABCC1 TIPARP AQP1 GPR139 ITGB3 CALM1 CYP1B1 PIK3C2B SCN2A TRPC5 CEP290 ATM EGF DYRK1A GAS6 CA2 USP14 HAMP SMARCA4 PIM3 EIF2AK3 PLAT ALB ROR1 PAH ALPL ROS1 TNFRSF8 ERBB3 RGMA LTF HTR1D BCL11A CALR TTK MCAM PRKCQ PDE7B DLK1 DGAT2 MAP3K5 PLEC AFP MC3R MC1R MAPK1 EPAS1 XDH TLR3 FBP1 CD274 AQP4 ADCY6 MGMT SCN1A ANGPTL8 BRD3 CLCN2 SGPL1 GUSB SLC19A1 ITGAV RXRA SLC44A4 IFNG TBK1 PPARD ENPP1 SSTR2 MMP9 CRBN BTK KLRC1 SLC25A4 CD22 TAP1 CHRM3 EPHB4 CYP24A1 CHEK2 MASP1 RARA ADRB1 BCR FBXO3 SMAD7 MMP13 PF4 ALDH2 CD48 DDR1 BCL2 DNMT1 CCR2 EIF2B1 SOST RARB TNFRSF11A SULT1E1 CLEC7A PIK3CA FZD10 CD86 CLEC4M PLG KLRG1 TH KLB F8 IL11RA GJA1 WT1 CEBPA UTRN BACE1 HYAL1 BDKRB2 CXCR2 NTSR1 PTPRS CDC7 LPAR1 PRKCE PSEN1 HMBS CCNA2 TEK ACACA CAD ATXN2 FN1 IL2RA PTGER4 AIFM1 NRG1 BCL2L1 TSPO SCN5A SLIT2 ABAT FOLH1 TACSTD2 CTSC SELL IGF2 VIPR1 SMPD1 KCNC1 NOS3 CASP9 CD276 CHKA IGF1R FLI1 EPHX2 CD3E NOTCH3 PDYN FFAR2 TLR4 INHBB MMP12 SCTR NTRK2 NGFR USH2A RPA1 SDC1 FASLG TNFSF14 SLAMF6 GSN GBA1 GCH1 E2F1 FAP PTPN11 NKX3-1 F2RL1 ERBB4 IL1R2 P2RX7 PIK3CD EGLN1 SIK3 MST1R IKZF1 DNMT3B OPRD1 AKT3 HMGB1 S1PR3 MAPT CACNA1A NPC1L1 ARG1 CSF3R MDM4 HTR1B SOAT1 ARSA SELP INS ADH5 LIFR LY75 HEXB FGF18 DGAT1 FGFR1 MUC17 CYP11B1 LOXL2 COL4A1 GCG FCGR2A SNCA CCR3 APOL1 NFKBIA S1PR2 YAP1 BST1 EDNRA IL15RA PCCA ATP4A FDFT1 GLB1 ANGPT1 PRNP VIM KCNA5 ROBO1 PSMB8 CD70 IL10RA CTNNB1 RS1 EPOR IL22RA1 CXCL8 BAX KCNJ3 LHCGR SLC6A8 METAP2 STAT6 LPA HCRTR2 OGDH GABRA2 ITGA7 SLC2A4 PLA2G6 WNT3A CDK4 F2RL3 CYP2A6 GCGR BAK1 ACHE RNF43 NUAK1 SERPINH1 NISCH ACACB IL4R RPS6KA2 PIK3C3 EPHA3 TSHR CD6 GLA IL2RB RBP4 JAK2 BRAF FGG HAVCR2 TNFSF15 GBA2 CTLA4 TGM1 CCR6 ACVR2A LYN CXCR4 NTRK3 EP300 CSF2RA COL3A1 PPARG MAN2B1 STAT1 GAA APP NPR2 GRIN1 F13A1 LAMP2 TGFB3 CYP17A1 RYR2 JAG1 CD40 CCNE2 DRD2 PTH1R FCGRT MMP8 CACNA1I F10 MALT1 RYR1 CD4 GHRHR DCPS TYMS SLC16A1 EXOG EEF2 PON1 KCNQ3 SQSTM1 ENTPD1 KCNJ11 SLC9A3 IGF2R PRTN3 KCNK2 VEGFA XIAP QPCT IL4 ACVRL1 NOTCH4 SMO PDGFA CNGA3 CACNA1B ACE MUC1 DCT CHAT SKP2 TNFRSF10A IL1R1 MOGAT2 RAF1 MAPK10 ESR1 FGF1 CDH3 AVPR2 MICB SCN9A RYK KCNQ2 CD200 NTN1 MEX3B IKZF2 ABCA1 NCAM1 MBD2 GHRH XPO1 ITK KCNH2 HSPG2 SLC34A2 LEP AGER SLC12A2 PRG2 JAK3 PYGL FGF23 GP6 GFAP LINGO1 AGT CXCR1 CDH11 ATP5F1D PTPN2 PTH ROCK2 AHR APOC3 NRG4 ADAM9 MTOR SPINT2 GABRA3 TLR8 CXCL10 REN NT5E CHRNB4 GLP2R NR2E3 KCNC2 UGT1A1 AXL FLT1 PARP1 HTR7 EIF4E SOS1 ESR2 OSMR CNGB3 CCL20 GRB2 TGFA HSPB1 FXN SIRPA ADCYAP1R1 GH1 GABRB3 CD8A DPP8 NGF TYRP1 IFNAR1 VSIR CENPE IL27 EWSR1 ALAS1 NMT2 SLC6A3 GUCY1A1 INHBA ARAF NFE2L2 GSK3B GRIK1 TNPO1 EPHA2 HGF PRKG1 DBH SMARCA2 SPINK1 NRP2 TUBB IRAK1 MTTP TP53 EPO CCND1 PHB1 KISS1R SORT1 CD33 PROC ITGB6 CSF2RB BMP4 ITGB5 FSHR DKK3 CALCR HBB MMP14 IL15 COMT HAVCR1 GFRAL TLR7 PRKCH SETD2 TGFBR1 PIK3CG AVPR1A SLC22A12 IMPDH1 IL7R GSAP SLC40A1 TGFB2 PDE2A LTA ILDR2 DLL4 FGR CLPP ANGPTL4 CD59 ATR HCRTR1 FCRL5 PTGFR GCK EPHA1 PTGDS IL17RA NLRP3 NOS2 PVR GRN MAPK8IP1 PDE9A TXN ADNP RET NPY1R FFAR4 INSR TTR NFATC1 PDE4A AKT2 SCN10A C9 APOA1 MUC16 NR1H4 CDKN2A PTEN APEX1 RPGR METAP1 ADRA2A MAPK3 FKBP4 DMD IL10 COL18A1 DPEP1 TYK2 CLEC14A TACR3 GP1BA COL7A1 ADIPOR1 MAT2A HLA-G CCL24 BRDT HSP90AA1 BMP10 ADA MMUT COL1A1 TLR6 MPL FGF21 APC MMP3 TNFSF4 FGB CBS SLC10A2 VIPR2 IGFBP2 TFPI CACNA1H BIRC3 POLQ CCR4 ATP5F1E CFLAR CHRNA3 PLA2G7 MAP3K11 PDE5A LCK PNPLA3 KMT2A PRKCA TSLP SLC7A5 SCD TBL1XR1 IFIH1 MYC IL6 ADRB2 IL1RAP TRPM8 PDGFRA KCND3 ALCAM TBXAS1 IL1A POLA1 MADCAM1 ENPP3 IFNLR1 DHODH CYP11B2 ANO1 IFNAR2 GNRHR ABCC8 TEAD1 SLC6A9 HCN4 C2 IL21R SGSH FGFR3 IL12RB1 MAP2K3 GABRA5 TNFRSF13B CACNA1G CREB1 EDNRB PDE4B CTCFL SRPK1 CACNA1C SREBF1 ACAN AGRP ACVR1 SLC12A1 MMP1 JAK1 F11 GRM1 VEGFC MYD88 LTBR PDGFB ATOH1 HTR4 MME TGFB1 PTPN6 NRP1 GSPT1 ITGB2 GNRH1 CD200R1 EZH2 F7 IL2RG HSD11B1 TREM2 FYN THPO AAK1 NPM1 HCAR3 HTR6 OPRL1 CASP3 IDS KLK2 F9 IDUA CD163 TFEB CD27 SERPINA1 BACH1 CD46 AKR1C3 CHRNA4 RHD CTSF IDH2 NOX4 PLK1 ANG GRIA1 MTNR1A CAPN1 TNKS2 NOS1 IDH1 ITGB8 CHRM2 NQO1 DRD4 YES1 DRD3 KCNQ5 PI4KB DPP9 GLP1R CEL PTPN1 HAO2 CCNE1 ADAMTS13 PCSK9 TRPV1 PRKCB TFRC IL18R1 WAS CRP ENPEP ANGPTL3 F2R RSPO3 SLC5A2 TGFBR2 SUMF1 SLITRK6 NR3C1 PTK2 THRB PKLR HBG2 ADAMTS4 SELE ENG MAPK14 GATA3 DLG4 SERPINF2 PCCB TNFRSF1A HDAC4 GIPR CYP26A1 COQ7 UBE3A CFH MAP3K8 PDE10A LRP6 PTMA NOTCH2 IL5RA MTAP CCL11 MAG S1PR1 LIPA GRM3 FLT3 CD47 CD248 AGTR1 PRLR FLT4 C9orf72 HMMR TRPV4 CRHR2 IL13 NPY IL12A F12 CLCN1 TXK GABBR1 MTNR1B MSLN ANPEP MBP BMPR1A NPY5R KPNB1 GUCY1B1 INPP5D CYP7A1 MARCKS CSF1R USP1 SMN1 KAT6A ULK1 ITGAM IL21 ALOX5AP GLS PIKFYVE CPT2 HPD SLC6A4 GHR GDF2 CCR7 PDGFRB SERPINC1 F2 FGFR2 SEMA4D AR PFKFB3 CYP51A1 MDM2 KDR DRD1 FAS KIF11 PLA2G4A CHRM4 GAD1 SLAMF7 LDLR CLU PKM NUCLEOLIN RAD51 TNFRSF1B PRKCD GRM4 BTN3A1 TENT4B MTM1 THBS1 FCGR2B POMC GRIN2B SGMS1 MC4R CDK8 EGR1 MBL2 VEGFB PDHA1 FUS RXRG FZD7 NAMPT RRM1 NTRK1 HBG1 VWF CHM HDAC11 HSD17B13 CALCB CBLB PSCA ABCC9 ATP1A1 RPGRIP1 GALC MS4A4A LGR5 ROR2 GAD2 PCK1 CLN3 DMPK PTGIR VCAM1 JUN ITGA1 CD96 CFD DDC IL18 DPYSL2 HAO1 KLF4 ITGAL MAP2K4 FGFRL1 SLC20A2 LEPR IL12RB2 PAK1 CD36 KRT6A LDHA TMPRSS6 TPP1 NOTCH1 MAP2K1 ACR ERBB2 CXCL12 HTR1F CREBBP ARHGEF2 IRF4 ADRA2C VCP ADRA1B TMSB4X MAP3K1 TLR9 HBEGF FCGR3B PKN3 GRM5 HLA-DRB1 TYR CFB CTSS TNFSF13B CSNK1A1 APCS FZD5 HMOX1 KIT PDE4D CD80 LRP1 TNC P2RY2 EGFR FGF2 NPR1 CALCRL NLRX1 ZAP70 LIMK2 IL6R CYP19A1 DOT1L BCHE ITGA4 KRAS PDE4C ITGA3 IRS2 LOX CASR CASP8 MCL1 ADORA1 CD40LG TRHR IRS1 DPYD IRAK4 GHSR MYO7A PTPRC PTGS2 ABCD1 CYP11A1 DLL3 IL23R AMHR2 SIK1 CHRM1 CCL2 IL1RN ADRA1D SLC7A11 RIGI KCNN4 KCNJ1 IL12B ICOSLG RIPK1 F3 NRAS RTN4 CCR1 STAT3 FAF1 EGLN2 CLN6 SRD5A2 CSF3 ITGA2B CETP HTT ANTXR1 ARHGAP45 NR1H3 P2RX4 AURKC CCK ABL1 LRRK2 CTSK DSG3 SCN3A SCN8A TNFRSF10B PRKDC KLKB1 PDE6B TNKS IKZF3 OSM NOD2 LAMP1 ALK A2M MICA TRPA1 PPT1 SLC5A1 BCKDK UGCG HTR1A PREP RB1 PPIA CD226 HJV CD37 IL22
